Source: Rummagene, which extracts columns of genes from supplementary tables. Genes are given as human symbols even where the study used another organism, and not in the table's order.

Genes (16): BLK, CCDC92, CLDN23, DNAH10, ERI1, FAM167A, FDFT1, FTO, GCNT4, MFHAS1, MSRA, NEIL2, PPP1R3B, PRAG1, RILPL2, ZNF664
Column: 13073_2025_1522_MOESM2_ESM.xlsx-Table_S13-Unnamed_1

Genes (10): ANKDD1B, CCDC92, CERT1, FDFT1, GCNT4, HMGCR, MFHAS1, NEIL2, POC5, PPP1R3B
Column: 13073_2025_1522_MOESM2_ESM.xlsx-Table_S14-Table_S14_Results_for_the_SMR_to_prioritize_potentially_causal_genes_for_the_protective_BMI-lipid_bivariate_loci; 13073_2025_1522_MOESM2_ESM.xlsx-Table_S14-Unnamed_1

Paper: PMC12502452
